Gene lists read by software from the paper's tables and supplementary files (Rummagene). Names were converted to human gene symbols, whatever the organism studied; row order is not kept.

Genes (6): CYP1A1, FMO1, FMO2, FMO3, FMO4, FMO5
Column: v1.xml-Table_1-Gene

Paper: PMC2834820
